Paper: PMC10646096 (part 2 of 3)
Source: Rummagene, which extracts columns of genes from supplementary tables. Genes are given as human symbols even where the study used another organism, and not in the table's order.

Column: 41467_2023_43262_MOESM7_ESM.xlsx-E2_SpectralCounts-Gene
Caption: of E2s with ubiquitin-related proteins (Fig. 2f, g, Supplementary Fig. 5, and Supplementary Data 3-**4**)  Supplementary Data 4
Genes (1148): ASPH, NOP2, COPG1, RPA1, DBN1, NOM1, FAF2, NUP133, KIF20B, ATM, PARP1, PPP2R1A, GNB1, COPA, BCAP31, C1orf35, NUP160, ZMYM2, EIF4B, CALR, REST, E2F7, TTI1, ARPC2, EEF1A2, AKAP13, PABPC4, HSP90AA1, GOLGA3, HSPA4L, TUBB6, POLR2A, EEF1G, AMFR, HNRNPU, BEX5, FLNB, YARS1, TECPR1, AHNAK, NCAPD2, RBMX, GCN1, TUBB, FLII, CAND1, PRPF8, PRPF40A, MON2, SUMO1, IMPDH2, BICD1, TSC2, RECQL4, NR1H4, EIF4G1, EIF3A, CRISPLD1, COPG2, LYAR, CGNL1, UBE2Q1, TMEM109, RPS25, PFKP, GATAD2B, SMN1, ZC3HAV1, ATXN2L, IPO9, DICER1, RARS1, RPLP1, CBR1, ACLY, MGARP, ZC3H13, ARPC4, RPS11, TKT, RANBP2, PLEC, TAF4, AMY1A, NCAPG2, OFD1, RPL26, NUP188, WNK1, DSG2, DCLRE1A, UBE2U, ARPC1B, DOCK3, HEATR1, SEC22B, SPTBN2, FABP5, CSTB, NONO, TOMM40, PFKL, CCDC88C, PHGDH, NXF1, SRSF5, SRRM2, AGK, LRRC47, AKAP9, TRA2B, ATG10, SRSF9, UPF1, TELO2, RPS2, FASN, NUCLEOLIN, IPO4, SQSTM1, RRP12, AKAP8L, TBR1, UBR1, RAD21, PLEKHA3, DDX41, RPL27A, TENM3, CCT5, PRDX2, SUMO3, PRMT5, HNRNPA1, GNAI3, HNRNPAB, MYCBP, PRDX6, SFSWAP, MCM2, MYO5C, NOP58, LPCAT1, RCN1, VPS54, ATAD3B, IPO5, ROCK2, CDC45, CKAP5, UBR5, PRPF6, SMARCA4, CAPZB, CLASP2, ANKFY1, ZBTB10, NCAPD3, HYOU1, EIF3L, LMNB2, MCM10, SF3A1, SERPINB4, ACAD11, SEC14L3, NSUN2, WIZ, SLC25A3, SRSF4, TNPO3, SSR4, DDX17, VARS1, MYL6B, DDX23, RCC1, LARGE1, CDC5L, H4C1, ZC3H18, OTUB1, SRRM1, CSNK1A1, PSMC1, XRCC6, XPOT, PI4KA, HNRNPM, AKR1B1, GSN, RBM5, MAP4, UBA6, NCAPG, IQGAP1, SFPQ, NADSYN1, RPS13, UBE2R2, RBBP7, KPNB1, MTA2, ATP1A3, SEL1L, RPL29, NF1, BTAF1, ILF2, PSMC6, SMC1A, NUP107, CKAP4, SEC63, MTOR, NUP155, ARPC1A, CCDC158, PSMC3, RPL18A, PDIA3, ACIN1, HNRNPA2B1, SEC16A, GID8, TUBGCP3, SATB2, RPL11, BAG6, FLOT1, RPL31, ATP2B4, MOV10, RNF20, PSMD13, ZNF326, SMARCA2, MYH7B, ZMYM3, CCDC88A, COL2A1, FBXW11, RPS27, VAPA, RYR2, ZNF629, FLNA, GTF3C3, RBM10, SET, ZRANB2, CHD5, STK38L, CNOT1, ZNF185, MAZ, HSPD1, ABLIM1, HLA-B, CALU, DNAH2, UQCRC2, LANCL2, FLOT2, SSR1, CUL9, PSMD2, SF3B3, HUWE1, SRSF1, SON, YTHDF2, UBA2, USP9X, SRRT, SEPTIN9, RPL8, MARCHF5, HNRNPH3, DNAJB6, EIF2B5, SUPT16H, XPO5, RPL7A, EPPK1, HADHA, HSPA9, FHL1, RFC1, RRBP1, SPEN, PCNA, HNRNPD, KRT2, VAPB, RPS3A, LMNA, KCMF1, RSL1D1, EEF1D, TOP2B, UBE2A, RPS5, RANGAP1, RPL10A, SEC61A1, UBE2K, MDH2, IPO8, HNRNPA0, SUCLG1, GOT2, TUBG1, NUP93, CHERP, ABCF1, MAGED2, RPS18, UBE2L6, NOC3L, CAPZA1, BMS1, CRACD, SPTLC2, FKBP4, GEMIN4, RNGTT, DARS1, NPM1, FSTL5, WDR26, G3BP2, RPS19, HNRNPUL2, CALML5, TCP1, MCM3AP, LMO7, OXSM, SPINDOC, STOML2, TXN, NFXL1, RPL30, TRAP1, SDK2, PSMA1, SRP9, COXFA4, SPECC1L, CENPF, GAPDH, GRID2, KIF11, COG1, EPB41L3, TUBAL3, HCN2, TCOF1, RPL6, PABPC1, UBA3, FIP1L1, NUP214, CLTCL1, DDX52, SUMO2, UBE2L3, BTRC, EFHD1, EDC4, MTMR14, PSMD6, PPIA, RPL27, HSP90B1, NOP56, SLC39A7, RRP1B, YWHAZ, U2AF1, SURF4, RCC2, KHDRBS1, MCM7, PRPSAP1, SRSF7, TMF1, TIMM50, RNPS1, CTNNB1, DDB1, WDR77, H2AX, TMX1, RIF1, DPYSL3, CSNK2B, SMARCA5, UBE2S, PRPS1L1, RPS26, DDX39B, TASOR, TRIP13, MYH14, HTATSF1, DHX36, DSTYK, HNRNPH1, MAT2A, SNRNP200, PRKAR1A, EFHD2, IGF2BP1, DDOST, PLCB1, ITPRID2, PPP6R1, RPL34, AKAP12, ABCA13, SLC25A13, SERPINH1, BEX1, RNF40, LETM1, SF3B2, MCM3, BPTF, GTF3C1, WDR6, PCBP2, PRDX1, PRRC2C, RPS4X, FILIP1L, ZNF768, MMS19, HSPA1L, SAMM50, NASP, UBA1, TESK2, PDIA4, UBE2Q2, ZDBF2, CLTC, UBR4, CACNA2D2, ABHD10, EIF5B, XPO7, MTDH, UBE2I, PHRF1, KHSRP, PDIA6, NUP205, LMNB1, RIOK1, FSIP2, ERAL1, PSMC5, MYBBP1A, H1-2, DOCK8, IRS4, ZC3H11A, CEP170, PRMT1, UBE2F, MUC5B, NOC4L, PFKFB3, MYCBP2, PSMB5, ARIH1, UBE2H, AGPAT2, HACD3, DNAH10, SNRNP70, CCDC47, MDC1, PEX12, TARDBP, SRSF6, COL4A3, NOP14, LARP1, MCM5, RPS3, CMYA5, SPECC1, RNF213, RPS24, MAP7D1, MYO6, UBE2B, PSMC2, NUP210, DAPK1, ECT2, UBE2D2, HSP90AB1, IGF2BP3, CIT, PGK1, RPL5, RPS6, PIP4K2C, TOP2A, KRT1, RPL14, TBC1D9B, RPF2, PSIP1, LLGL1, LUC7L2, SMC3, HCFC1, SEC24A, PPP1CC, PPP2R2A, NUDC, PPP1R12A, SPINK5, TICRR, ACAP2, ANK3, SPRR2A, PSMD11, PRPF31, RUVBL2, C1QBP, ARIH2, MPRIP, TUBB8, MYO1E, CYC1, PDS5B, NUP98, HNRNPK, DOCK7, BOP1, RNF10, EHBP1, DNAJA3, KDELR1, EIF3D, HTRA2, EMD, SLC25A6, CAD, ATP2B1, GDI2, PLEKHG3, VDAC1, THRAP3, EIF2S1, SNRPD1, TNRC6B, ZYX, RGPD5, IPO11, HNRNPF, ICE1, TPR, EIF4G3, HSPA4, UBE2QL1, SNRPB2, PSMA4, CCAR1, CDC34, ACTR1A, LRSAM1, CHAMP1, PPP6R3, JUP, PIP5K1A, ACTR2, HDLBP, SART1, SYNCRIP, SIN3A, RACK1, UBE2J2, CCT6A, SNRPD2, SRCAP, ITCH, EIF3F, S100A7, PPM1A, ATG7, SAFB2, SPIN3, STT3A, RPS7, SH3BGRL2, PCBP1, CLNS1A, MKLN1, PIP4K2B, HSPA6, STK38, KIAA1671, RPS10, CAP1, CNP, ERGIC2, DDX24, VIM, CEP350, AKAP1, DYNC1I2, ZNF687, U2AF2, PPAT, H1-10, CCT7, IGF2R, UTP20, CCT4, RMDN2, STXBP2, RPS8, TUFM, GHITM, TWF2, SF3A2, FANCI, SLC25A12, CSE1L, SAFB, TJP1, PKM, CIP2A, SPTAN1, RBM39, RAN, CPSF1, SMARCC2, SHE, AFDN, PPIG, DDX5, GCDH, ALDOA, DHX15, IPO7, DNAH3, MYO1G, ATXN10, ATG16L1, RBM17, CDK1, PPP1R9B, SPTBN1, GANAB, CAMSAP3, UBE2G1, ERH, SLC25A31, ABCD3, SP1, ARFGEF1, SRRD, SLC25A10, HNRNPC, TET2, YWHAE, PLB1, SNRPD3, HNRNPR, ARPC3, RAE1, NCBP1, CDS2, PSMB1, ZMYND8, TBC1D32, TPI1, DPM1, ACTN4, TRIM32, DYNC1LI1, CANX, TNPO1, AUP1, TRIM11, STUB1, MYH11, GLG1, TECR, GNB2, CCNK, DHX30, SF3B1, XIAP, RPL21, CKB, MAEA, SMC4, EIF3G, XRCC5, RANBP10, TRIM28, MYH9, RFC3, RPL7L1, VCP, UBR2, IVNS1ABP, PRRC2A, PGAM5, ILF3, U2SURP, CCT8, RPL13, UBE2N, SRSF3, RPL4, URB1, H3C1, PDCD11, ENO3, PPP1CA, ATR, BASP1, CSNK1D, ARHGAP11A, RPS16, ERLIN1, UBE2J1, INTS6L, LTN1, GNAO1, PABPC3, DYNC1H1, ADD1, MYO19, LDHB, CCT3, APOB, ABCA10, RPL15, YBX3, TOP1, ATP5PB, POGZ, CSNK2A1, MYH7, PITPNB, PIP4K2A, KIFC1, HSPH1, COL1A1, XPO1, EIF3I, CSNK2A2, SUN2, SCAF11, HAX1, TES, NUDT12, LUZP1, ACTR3, EEF2, MAP1B, PSMC4, ADGRV1, UBE4A, TNPO2, FANCB, FBXL16, SIPA1L2, CDK12, RPL19, DDX4, SLC25A2, MYO18A, DNAJA2, ADNP, RBMXL3, CKAP2, GIGYF2, HNRNPCL1, LARS1, HNRNPUL1, GOLGA2, DDX21, HDAC1, RGPD3, UBE2C, MARCKS, SPTB, RRP1, SMC2, KTN1, CCDC144A, FANCD2, SMCHD1, GPRASP2, LAS1L, SLFN13, TTC21B, LMF2, UBE2E1, VDAC2, USP15, H2AZ2, HERC1, DYNC1LI2, TBCD, NAP1L4, PSMA6, ATAD3A, RPL23A, SLC25A4, SCAF1, ARHGAP21, ACTR10, MYO1D, PSMD1, DHX9, ADAR, SLC25A11, SERBP1, AKAP8, ACTA2, HECTD1, ACTBL2, GPR180, MDN1, POLDIP3, CORO1C, HEATR5B, ATG3, SLC39A14, UBE2D1, RGPD1, SRSF10, CHD3, RPLP0, PHB1, ATP6V1A, RBM15, RPS27A, WWP1, DNAJA1, GTSE1, ATP2A2, SNRNP40, NAE1, AHNAK2, SNRPB, SYNRG, RPL32, RB1CC1, RPL7, RALY, SVIL, PPP1R12C, NACA, LDHAL6B, CCT2, RAB5C, NOC2L, SPIN2A, RPL28, DIS3, UBE2V2, MCM6, EFTUD2, ATP1A1, PRPS2, TUBA1A, MYO5B, GFAP, AIFM1, HMSD, SPCS2, FAM120A, RPS17, ESYT2, PSMA7, ADRM1, DDX3X, LRP2, NUP153, FUS, SLFN11, KPRP, SLC7A5, SYMPK, YBX1, SLC25A21, TMEM165, NAP1L1, BCLAF1, RUVBL1, MAGED1, HSPA8, MYO9B, RPSA, PTBP1, GBF1, SRPRB, ANXA2, HSD17B12, SLC3A2, POTEE, ARMC8, PHF6, HSPA2, H2AC11, RBM14, TMOD3, OBI1, DDX20, SF1, NEXN, PRPF19, PRPS1, LRCH2, RBM6, CPSF2, PCDH17, DNPEP, RPL9, FAAP100, EXOSC7, SAE1, CASP14, G3BP1, PARD3, A2ML1, GEMIN5, SND1, ZNF469, MYO1A, NIPBL, SCRT2, TRIP12, RPL22, RPN1, FRYL, GNA13, MGA, CTTN, ROCK1, FLNC, RPL17, EML4, SEC61A2, SCYL2, ZNF638, RPL23, MYO1B, HNRNPL, TMOD1, TUBB3, SEC13, RPS14, LRRC59, RPS20, SLC25A1, IMMT, KDELR2, PNN, SFXN1, UBE2G2, SYNE1, ITPR1, DCD, RPL12, ZNF598, SLC25A22, DCTN4, MTHFD1, HSPA1A, USP11, SSRP1, ECPAS, TWF1, FOXK2, DCTN1, IARS1, SSB, DNAJB12, PIDD1, MBOAT7, NMT1, YY1, MYO5A, PSMD12, LIMA1, LBR, EIF4A3, ENO1, MYH10, POLR2B, GSS, PLS3, UBE3C, RPN2, RIMBP3, ZFR, RAD50, SERPINB3, CHD4, CLGN, MKI67, IDH2, WAPL, YWHAQ, SPNS1, PSMD7, CFL1, EIF3H, JAK1, RPL10, S100A8, RAB5B, PRKDC, DHCR7, BTBD8, RPL13A, ACSL3, CAND2, TTC28, SLC25A5, TMPO, ZNF292, EIF3C, TMOD2, USP7, ZMYM4, MYO1C, RPL24, SPIN1, EIF4A1, ATP5F1A, RPS9, WAC, REPIN1, EEF1B2, OTUD4, SLC16A1, VMA21, DOCK4, NUMA1, ELP1, KPNA2, PA2G4, UBE2E2, THOC2, TRA2A, RALGAPA1, LDHA, PRSS3, DIDO1, LTBP1, RCN2, RBM25, ATP5F1C, HSPA5, DAXX, MAP1A, MATR3, H1-3, H2BC3, EIF2S3, PAICS, ACTN1, RMND5A, ATP5F1B, ACTN2, CSTA, PANK4, COPB1, MACF1, SMARCC1, UBE2T, DSG1, CHCHD3, SLC1A5, MYH1, CTNNA1, NUP85, FBL, PPP1R9A, PPM1B, EIF4A2, GRWD1, OSBPL8, SF3B4, CNBP, CBLC, LRPPRC, PHB2, POLD1, DDX56, ANO8, ASH1L, EPRS1, POM121C, ZFTRAF1, PDS5A, RANBP9, EEF1A1, TP53, UBE2M, TUBB2A, SRP14, PRPSAP2, KNTC1, CAPZA2, RPL36A, PSMD3, RYR3, UBE2V1, SRPK2, DSP, FBXO45, GTF2B, CCAR2, COPB2, RPL18, GTF2I, POLRMT, HNRNPA3, DNAJB2, STIP1, EIF3B, AQR, MUC16, MUC19, KIF5B, USP24, RPL3, S100A9, FOXK1, PHF5A, ATG5

Column: 41467_2023_43262_MOESM7_ESM.xlsx-SAINT-PreyGene
Caption: of E2s with ubiquitin-related proteins (Fig. 2f, g, Supplementary Fig. 5, and Supplementary Data 3-**4**)  Supplementary Data 4
Genes (1146): EEF1B2, H2BC3, SYNE1, RPL23A, POLR2A, WDR6, UBE2C, SLFN11, FSTL5, IVNS1ABP, MDN1, SIPA1L2, IPO5, COG1, ZNF185, RPS27A, ACTR2, PRPF8, RYR2, GEMIN4, SLC25A13, ARHGAP11A, PA2G4, COPG1, APOB, HSPA6, CHERP, HSP90AB1, CSTB, PSMD7, GNB2, AMY1A, CSNK1A1, PSMB5, CORO1C, UBE2M, FANCD2, CDC34, SRP9, NSUN2, SURF4, PEX12, INTS6L, ILF3, XIAP, RIOK1, MDC1, ZC3H18, SPEN, SUMO2, RPL14, TNPO2, UBE2B, SMARCA2, EIF4G1, CHAMP1, ATG16L1, HNRNPF, CAND1, NUCLEOLIN, SET, HSPA8, MAP7D1, CCT8, DHX36, NUP93, CENPF, GPRASP2, KIF5B, CHD5, RRP12, TRIM11, PSMD1, ZC3H13, HSPA1A, DCD, SRSF4, TCP1, H2AZ2, SLFN13, SLC25A11, MYO1G, H1-2, HSPA4L, PLEKHG3, SLC39A7, RPL21, TOMM40, SRRM1, UBE2L6, EIF3C, UBA3, SEC61A1, MYO9B, CMYA5, CNP, CPSF1, CHD3, NUP210, GSS, ZRANB2, ZFTRAF1, ATAD3A, DNAJA1, HNRNPA3, DAPK1, COL2A1, RRP1, OTUB1, FABP5, SRSF10, UTP20, XPO5, PIP4K2C, RPS27, RNF213, ACAD11, FLNB, YY1, PPIA, TUBAL3, MBOAT7, FLOT1, SERBP1, NOC4L, FBXW11, ATP1A3, RIF1, KPRP, RMDN2, TPI1, MYH1, MTMR14, UPF1, CUL9, REPIN1, CAPZB, ACTR1A, ARPC3, KRT2, FANCI, PABPC1, EPRS1, EIF3D, TBR1, BASP1, RPL13, ZMYM3, MYO5C, G3BP2, PRRC2C, RBM6, NUP133, SPIN3, LMO7, PLCB1, RBMXL3, CGNL1, ADGRV1, TBC1D32, EIF4A3, EDC4, SUMO1, CDC5L, MCM6, LRRC59, HSPD1, RPS19, SPECC1, SNRPD1, BCLAF1, DSTYK, EIF3B, SRSF9, OSBPL8, HNRNPCL1, SUPT16H, ATP2B1, SYMPK, DPYSL3, TWF1, LDHAL6B, SPTBN2, SRSF3, TKT, TWF2, ATM, DNAJB6, STUB1, XRCC6, IGF2BP3, NUP155, SSRP1, RSL1D1, LIMA1, MDH2, SLC25A4, KDELR1, TTC28, BTRC, DOCK4, KNTC1, CFL1, PGK1, RPF2, SP1, LARP1, BICD1, ACAP2, DICER1, HDLBP, UBR4, RFC3, TTI1, SERPINB3, RPL17, SEC22B, RPS26, EIF2B5, RPL6, PRPS1, RPL23, ERAL1, SEC13, TELO2, RNPS1, S100A8, RPL34, CIT, AHNAK, UBE2G2, RIMBP3, LMNB1, MYO5B, PANK4, CDC45, PSMC3, ACTR3, DDX23, SNRNP40, SNRPB2, CACNA2D2, HNRNPUL2, DPM1, RPL10A, PPP1R12A, NUP107, ITPRID2, TMX1, TOP2A, HNRNPD, ATXN2L, HNRNPL, WNK1, GID8, RAE1, UBE2T, EEF1A1, NEXN, BMS1, MAGED2, TRIM32, SPIN1, DDX21, CLTC, MYO1C, RPS14, GNAI3, EML4, GOT2, PDIA4, PSMD12, NOP14, STIP1, ANK3, TOP2B, LDHA, CHD4, TBC1D9B, SLC16A1, ATP2A2, CCDC88A, ZMYM2, RANGAP1, TMPO, PRPF19, IDH2, CALR, S100A7, MYH7B, TP53, BTAF1, SRPK2, CSNK2A2, FLNA, DHCR7, SF3B3, RAN, ATP5F1A, RFC1, MYH7, PHRF1, TUBGCP3, LYAR, HNRNPH3, HCFC1, BOP1, MKLN1, ERH, CKB, FANCB, NUP85, PPAT, FILIP1L, NUMA1, IQGAP1, TUBA1A, MCM3, PSMC1, NR1H4, DNPEP, YWHAZ, EXOSC7, CNBP, CCNK, EFTUD2, RARS1, AKAP13, NFXL1, GEMIN5, HLA-B, ACTN2, STXBP2, DDX20, ZYX, E2F7, DNAJB12, RBM17, RPL10, RCC1, KDELR2, ASH1L, CASP14, BPTF, TICRR, LETM1, C1orf35, EEF1G, DHX30, MPRIP, NAP1L1, RPL30, NOC2L, SEC16A, UBR1, DSG1, KIAA1671, ARPC1B, CALML5, RPL4, NASP, RPLP0, ADRM1, HMSD, EIF3F, EIF3A, PSMC2, SNRPD2, PRMT5, MYL6B, LUZP1, ZC3H11A, IMMT, RAB5B, GTF3C3, IGF2BP1, PPP2R2A, ATG10, CTNNA1, NUDT12, NAE1, SRSF1, NUP160, VPS54, UBE2QL1, NOP2, SSB, SUCLG1, SMARCC1, FBL, AKAP9, MON2, DNAH10, PNN, CCT7, RPS6, RPS17, GTF2B, UBE2V1, PSIP1, MCM7, RBM15, SPINDOC, A2ML1, ROCK2, MYO5A, PPP1CC, CLNS1A, FRYL, ALDOA, DCTN1, RPS16, LBR, TUBB3, RPL18, MYO6, TMOD2, FLII, HNRNPA2B1, PCNA, PRPSAP2, KCMF1, SIN3A, NAP1L4, SART1, FASN, CDK1, PRKAR1A, DIS3, ACTA2, RPS3A, PARP1, TMOD1, RPL5, TESK2, PSMC4, GOLGA2, AUP1, G3BP1, COL4A3, SEC14L3, CALM1, ZNF629, COPG2, GIGYF2, TARDBP, ABCA10, H1-10, TMOD3, CCDC88C, SPTAN1, GOLGA3, UBE2N, DCTN4, MYO1B, CBR1, SRP14, POLD1, BAG6, UBE2J2, DNAJA2, COPA, RPL28, RPL26, SHE, RPL19, ABCA13, CCAR2, CAP1, DYNC1LI1, CIP2A, CCT5, STK38, EPB41L3, ZMYND8, PSMC5, RYR3, HNRNPR, SPIN2A, CAPZA2, STK38L, SNRPB, LDHB, FHL1, FOXK2, CYC1, RGPD3, RBM10, RECQL4, CLASP2, PRDX1, SLC39A14, RPL29, LUC7L2, SRRM2, GATAD2B, SRCAP, UBE2H, TECPR1, RPL9, EIF4A2, ACTN1, RPL18A, EHBP1, DNAJB2, BCAP31, KPNA2, PSMA1, ADD1, IRS4, YWHAE, MGARP, MYH9, WDR77, AFDN, VAPB, FLNC, NOP56, DBN1, MMS19, UBA1, FAAP100, MAEA, KTN1, RPL27A, MTHFD1, NUP153, PSMA7, UBE2D1, LTBP1, HNRNPUL1, GNA13, CCT6A, PLEC, SLC25A31, HNRNPAB, PRMT1, ERLIN1, MTDH, POLDIP3, SAE1, ERGIC2, SAMM50, TRIM28, HSPA2, SLC25A3, FBXL16, NADSYN1, RBBP7, JUP, ZFR, XPO7, SFSWAP, FBXO45, IPO4, DYNC1I2, HNRNPC, SPCS2, CHCHD3, GDI2, RANBP9, PRPF6, DARS1, EIF3G, NIPBL, TRAP1, CEP170, FLOT2, TIMM50, LRRC47, CSNK2A1, IPO9, EIF4A1, RMND5A, H1-3, EIF2S1, DOCK3, SCAF11, DAXX, POGZ, U2AF2, SLC7A5, PHF6, TES, PHB2, MYO1D, PLS3, POTEE, AKR1B1, PDIA6, POLRMT, UBA6, AKAP12, VDAC1, CKAP2, PKM, RBM39, H4C1, RPL22, EIF3I, RPS13, DDX3X, TTC21B, DDX17, EIF4B, FKBP4, GRWD1, RPLP1, S100A9, ARMC8, LPCAT1, HYOU1, PFKP, ARPC1A, TUBB8, ITCH, PRPF31, KIF20B, PCBP1, RPS3, TUBB6, ZC3HAV1, TNPO3, PAICS, ANKFY1, NMT1, COXFA4, SMN1, HTATSF1, WWP1, GNAO1, HNRNPH1, YWHAQ, DDX4, PPIG, LARGE1, EEF1D, EIF4G3, SUMO3, SPINK5, U2AF1, ARPC4, TMEM165, TNRC6B, SCYL2, AIFM1, UBE2F, RPS8, MCM5, HSPA9, ILF2, RRBP1, DCLRE1A, SF3B2, TECR, CAPZA1, SON, RBM14, NCAPD2, SSR1, ARFGEF1, SQSTM1, RAD21, PHB1, KHSRP, ACLY, UBE2V2, CKAP5, RBM5, ZMYM4, SMC2, NCAPG2, HNRNPK, NUP205, ECPAS, RPS5, PRPS2, SERPINH1, PRRC2A, IMPDH2, EFHD2, UBE2Q2, SF3A2, ARIH2, RB1CC1, RNF10, YARS1, PIP5K1A, OXSM, REST, DOCK8, GTF3C1, ATP2B4, KRT1, DYNC1H1, COPB1, UBE2U, UBE2K, NONO, GLG1, CCT2, EPPK1, CKAP4, SMARCA5, NUP214, ARIH1, AMFR, HSPA4, SERPINB4, RANBP2, NOP58, SNRPD3, DDX39B, HCN2, RALY, ACTBL2, ATP1A1, RCN2, ADAR, DDB1, SLC25A22, HNRNPA1, TBCD, DDX52, MOV10, SLC25A10, HTRA2, PRPS1L1, PSMD11, GRID2, TRA2A, CSNK1D, DDOST, SLC25A21, KPNB1, FAM120A, LANCL2, RANBP10, MYH10, DNAH3, PHF5A, PDS5A, DDX41, CCDC144A, PTBP1, PI4KA, UBE2A, ABCD3, LRP2, WAPL, SRSF7, MYBBP1A, ATP5F1B, RCN1, IPO7, AQR, SF1, VAPA, SF3B1, ATR, ATP5F1C, MYH14, PPP1R12C, RPS11, MYO1E, RPN2, MYCBP, PSMD3, RPL36A, IPO11, TRIP12, USP24, PCDH17, ATP6V1A, XPOT, PITPNB, RPS4X, MAP1A, PSMB1, RBM25, URB1, EIF3L, MAT2A, MUC16, THOC2, ANO8, PFKFB3, TPR, TASOR, RPL8, PPP2R1A, HEATR5B, PRSS3, GSN, CLGN, RNF40, CCT4, IPO8, DYNC1LI2, NUDC, PPM1B, DNAJA3, ZNF469, MAP1B, RPSA, ABLIM1, H2AC11, SNRNP200, CSTA, KIFC1, NCAPG, DSP, CCDC47, SYNRG, NOC3L, SRSF6, UBE2L3, CRISPLD1, PRDX6, WDR26, FUS, GNB1, YBX3, FSIP2, PDCD11, TSC2, ABHD10, RALGAPA1, HNRNPM, TCOF1, SFXN1, GAPDH, EMD, PCBP2, HNRNPA0, IGF2R, RACK1, SEL1L, LRPPRC, PSMC6, HACD3, UBE2D2, CDS2, POLR2B, ATG5, MAZ, ICE1, SUN2, PIDD1, ACSL3, UBR2, RPS10, MUC5B, MAP4, RAD50, HSPA1L, CAD, MTA2, PRKDC, TAF4, MKI67, HEATR1, ZNF598, HSD17B12, COPB2, ABCF1, RPS24, UBE3C, MYH11, PFKL, EFHD1, RPL32, RUVBL1, RPS20, CSNK2B, SMC4, MATR3, RPL31, CAMSAP3, RUVBL2, MCM3AP, UBE2J1, GPR180, HUWE1, WIZ, SLC25A6, OFD1, ROCK1, AKAP8, SLC1A5, ATAD3B, SRSF5, EIF5B, RPN1, H3C1, CTTN, HSPH1, AHNAK2, SRPRB, DDX56, HECTD1, CBLC, USP7, ARPC2, PPP6R3, LRCH2, NACA, SRRT, MCM10, PPP1CA, ITPR1, HAX1, CCDC158, UQCRC2, VDAC2, RPS2, MYO1A, PPP1R9A, POM121C, UBE2S, SEC61A2, RRP1B, KIF11, HNRNPU, YBX1, SPTBN1, LTN1, PPP6R1, NXF1, HADHA, NCBP1, TRIP13, ELP1, GANAB, SPTB, CCAR1, BEX1, CDK12, SLC25A5, AKAP1, VMA21, GHITM, RPL15, MYCBP2, PSMD13, ZDBF2, ACTN4, UBE4A, CANX, ATP5PB, DHX9, ZBTB10, CNOT1, SH3BGRL2, SYNCRIP, LAS1L, TENM3, VIM, CALU, SND1, MUC19, ARHGAP21, RCC2, C1QBP, THRAP3, TJP1, STOML2, SMARCA4, SDK2, MYO18A, UBR5, ANXA2, DDX24, TXN, TUBG1, MGA, RPA1, RPS25, GFAP, LARS1, PHGDH, KHDRBS1, RGPD5, XRCC5, SLC25A12, PIP4K2B, SMCHD1, PLEKHA3, CRACD, FIP1L1, SVIL, IARS1, ZNF768, SLC25A1, RPS7, SCRT2, ATG3, SEC63, SNRNP70, FAF2, ENO1, RPL7L1, CCT3, EEF1A2, PSMA6, GTSE1, SF3B4, CLTCL1, NPM1, PPP1R9B, SMC1A, TUFM, FOXK1, LMF2, HDAC1, DIDO1, PIP4K2A, LMNA, MARCKS, MTOR, PRPSAP1, NF1, ENO3, SPTLC2, RNF20, ZNF638, PRDX2, JAK1, PGAM5, DNAH2, PRPF40A, SLC25A2, ATXN10, RPL7, TUBB, SPRR2A, UBE2R2, SAFB, UBE2Q1, COL1A1, UBE2E2, SMC3, SMARCC2, PDS5B, VCP, CPSF2, LMNB2, HSPA5, RPL13A, TMEM109, USP15, GTF2I, SPECC1L, SFPQ, SCAF1, DOCK7, EIF3H, EEF2, DDX5, HSP90AA1, RPL27, PSMD6, BEX5, DHX15, ECT2, HSP90B1, TNPO1, ADNP, SEC24A, NCAPD3, STT3A, DSG2, RPL3, SSR4, OTUD4, UBE2G1, RNGTT, H2AX, RPL11, ACTR10, CEP350, EIF2S3, PARD3, NUP98, SRRD, AGK, RPS9, NOM1, CAND2, XPO1, RPL24, PPM1A, VARS1, CTNNB1, ACIN1, USP11, RBMX, SLC3A2, HERC1, ZNF326, TOP1, MYO19, ZNF687, PSMA4, ATG7, PABPC3, MCM2, ZNF292, RPL7A, PDIA3, RAB5C, GCN1, SATB2, SAFB2, OBI1, LRSAM1, UBE2E1, CSE1L, RGPD1, SF3A1, PSMD2, TET2, U2SURP, AKAP8L, AGPAT2, TMF1, MAGED1, RPL12, NUP188, RPS18, UBE2I, PABPC4, LLGL1, PLB1, SPNS1, TUBB2A, YTHDF2, GCDH, USP9X, ESYT2, UBA2, MACF1, WAC, TRA2B, BTBD8, GBF1

Column: 41467_2023_43262_MOESM7_ESM.xlsx-SAINT_matrix-Unnamed_0; 41467_2023_43262_MOESM7_ESM.xlsx-SAINT_matrix-Unnamed_34
Caption: of E2s with ubiquitin-related proteins (Fig. 2f, g, Supplementary Fig. 5, and Supplementary Data 3-**4**)  Supplementary Data 4
Genes (1059): GOLGA2, FABP5, YWHAQ, CEP170, PPM1A, MYO9B, NCAPG2, PHB1, ZC3H18, PGK1, SLC25A31, SYNE1, ZMYM2, RPL15, KCMF1, AKAP1, ATG5, CIT, UBE2G1, HSPA4, WAC, ATR, RPLP0, CBLC, PDIA3, PGAM5, CCT5, DCLRE1A, LRCH2, LUC7L2, CLASP2, RNF10, RPL21, UBE2E2, PSMA6, LRRC47, NPM1, EIF3F, PCBP2, NIPBL, PPIA, ABCA13, HEATR1, DDX24, FBXW11, CLTCL1, MCM7, UBE2H, PANK4, HNRNPA1, BEX5, HEATR5B, HSPA9, TELO2, RPL26, MTDH, PHB2, UBE2A, NUP210, MACF1, S100A7, PRPF6, RPL10A, PHRF1, TRA2B, PPP2R1A, DDX21, STIP1, HSPA1L, SMC4, PDS5A, EHBP1, DNAH10, NUDT12, CDC45, PPP6R1, ABCA10, XRCC6, H1-2, SLC25A22, SLC25A2, SLC16A1, PFKP, SRP14, OTUB1, RBM25, SRSF6, E2F7, IVNS1ABP, MARCKS, AQR, DCD, RPF2, PSMD11, CKAP2, LUZP1, RPS5, ADNP, DICER1, RSL1D1, SRPK2, SNRPD3, ANKFY1, ARHGAP11A, SERPINH1, ADAR, NUP188, LRPPRC, RPL12, COL1A1, RARS1, NSUN2, COPA, HNRNPR, YARS1, ATXN2L, MAT2A, ATG10, TP53, HERC1, TAF4, RPS27, PPP1R12C, ATAD3A, SMC1A, CCT2, MAEA, MAP7D1, IQGAP1, SLC25A10, RBM5, VDAC1, CSE1L, TET2, RPS24, RNF20, FANCB, RAD50, IPO9, MCM10, POLD1, MYH7, MDN1, UBE2M, VAPA, CSNK1D, PDS5B, TRIM28, MTMR14, RYR3, RRP1B, TMEM109, TRAP1, HSPA4L, DDOST, UBE2C, HUWE1, SRSF10, FAF2, RALY, SCAF1, SMARCA4, GTF3C1, CCT3, FOXK1, TNPO2, MYH14, SAFB, IMPDH2, GNB1, TMEM165, TOP2A, TECR, ATM, DYNC1H1, TRIM32, KHDRBS1, MBOAT7, FLNC, MOV10, HDLBP, CBR1, SLC25A21, RUVBL2, MTHFD1, ZMYND8, NUP205, LBR, MAGED2, CRACD, NMT1, HCFC1, MYH1, RBM6, TES, RPS7, ILF2, SLC25A13, RANBP2, DAXX, ZNF687, ROCK1, PCBP1, UBE4A, GTSE1, AMY1A, RPL18A, SEC61A1, MDH2, RPL31, PPP1CC, ESYT2, MKLN1, ACTN4, PHGDH, MYO5B, PSMA1, RBBP7, STXBP2, DOCK8, PLB1, CAMSAP3, KNTC1, CCT4, PPP2R2A, SNRPB, HAX1, SAMM50, RPL5, TUBB, RPN1, IPO4, POLR2A, LDHA, CHCHD3, PLEKHA3, SAE1, XPO1, PKM, TRIM11, PSMB5, TTC21B, INTS6L, TBC1D32, RPLP1, NR1H4, RPL28, CKAP5, SPNS1, PIP4K2A, DDX56, EIF3A, PSMC1, ARPC4, NUMA1, STUB1, TASOR, TENM3, MMS19, BTBD8, UTP20, C1orf35, PCDH17, CDK12, SERPINB4, UBE2N, ECPAS, UBA6, VPS54, MAGED1, ATG7, UBE2I, IPO11, PSMC5, LTN1, MGARP, FOXK2, HNRNPF, ENO3, UPF1, DHCR7, NOC2L, RPL30, GANAB, IPO5, S100A8, ZMYM4, NUP107, PA2G4, UBE2QL1, TUBA1A, SSB, MYH11, RPS19, UQCRC2, SH3BGRL2, PSMD3, CSNK1A1, ZC3H11A, PIDD1, ZNF598, PRPS1, IPO7, ZNF185, GNA13, NOP2, FBXO45, FHL1, YWHAZ, ATP5F1A, ASH1L, TUBB2A, ELP1, COG1, ATP5F1B, MYL6B, NASP, CUL9, ZNF638, CAND1, FAM120A, TBC1D9B, MARCHF5, KDELR2, AGK, WDR6, U2AF2, RRP1, PSMD7, DOCK7, TOP2B, H1-10, TOP1, NONO, AKAP12, CCAR1, TICRR, YY1, PPP6R3, PRPF19, HSPA1A, EIF2B5, UBR2, SPCS2, PPP1CA, PIP5K1A, PSMD12, FLII, NCAPG, XPOT, TUBB3, SHE, HSPA5, PSMD2, RPS11, ATG3, PSMC3, RMDN2, LRRC59, SUPT16H, ZNF469, GATAD2B, COPB2, TUBB8, SSRP1, DNAJA3, UBE2Q1, HYOU1, SPEN, DNPEP, WDR26, ERAL1, RGPD1, FLOT2, RPL24, ANXA2, H3C1, CGNL1, CHERP, RPL19, EFTUD2, PRSS3, GLG1, BCAP31, ERGIC2, MYCBP, RRP12, HNRNPM, EIF3D, AIFM1, HADHA, SMN1, EIF3G, POGZ, KRT2, CDS2, DSP, NUDC, FUS, PLS3, VARS1, NUP153, SCRT2, GTF2B, COL4A3, TCOF1, SRCAP, ERLIN1, SLC39A7, ALDOA, LPCAT1, FASN, HECTD1, AGPAT2, SPIN3, OBI1, PSMA7, RBM17, CDC34, COPG2, MDC1, IARS1, POLDIP3, HCN2, EIF2S3, ZNF768, UBA2, EEF1B2, PARD3, CCT6A, RPA1, PPM1B, CNOT1, UBA3, ACTN2, UBE2V2, PITPNB, NOP58, DDB1, SPTLC2, CALU, IGF2BP1, SYMPK, MON2, ADRM1, CCDC158, CPSF1, CKB, SRSF9, TMF1, IGF2BP3, ACAD11, ARPC1B, CALML5, LDHAL6B, CALR, DOCK4, TUFM, IDH2, NADSYN1, RPL36A, NUP214, FRYL, FIP1L1, VCP, H2BC3, SMC2, PRPF40A, SLFN13, ZFTRAF1, PI4KA, PSMD1, UBE2J2, XRCC5, BICD1, PABPC3, JUP, OSBPL8, ACLY, RPL10, IGF2R, RAB5C, NOC3L, SEC24A, CHD4, STOML2, SYNCRIP, GTF2I, SLC25A6, COXFA4, RPL23A, SLC25A4, RPL27A, RPL8, EIF3C, TARDBP, RAN, TECPR1, SEC14L3, CHAMP1, RCN2, NFXL1, RPS27A, RANGAP1, G3BP2, SNRNP40, TTI1, PSMD13, RIOK1, RB1CC1, SFXN1, POM121C, CTNNB1, TBCD, RPL6, THOC2, PRDX1, RPL3, DNAJA1, NOC4L, UBE2K, REPIN1, AKAP8L, RPL7L1, SMARCA5, EIF3L, KTN1, CLTC, RANBP9, BASP1, RPS20, RNPS1, RBMXL3, GEMIN4, HNRNPK, ENO1, EIF4A3, SLC7A5, TWF1, IRS4, PSMC4, PRKDC, CMYA5, NUP93, ZDBF2, EEF1G, SLC25A1, PHF6, PRRC2A, ACTR1A, EIF3I, ACTBL2, HNRNPCL1, RALGAPA1, NUP155, DDX5, RPS25, RPS2, GBF1, NUP133, TPI1, MYO1G, KIF20B, DHX30, LARP1, SPECC1L, CANX, BTRC, RBMX, HSP90AB1, GPRASP2, EEF2, PIP4K2B, ABLIM1, SRRD, STK38, KDELR1, USP11, EIF2S1, UBE2D1, EIF3B, DNAJB2, ATXN10, GAPDH, BMS1, USP9X, PRPSAP1, USP7, RCC1, NXF1, PSMA4, ATP5F1C, UBE2J1, DDX23, GOT2, LARS1, SEC22B, CAD, BAG6, RPL29, RNF213, PPP1R9A, NEXN, LARGE1, RGPD3, ACTR3, SCYL2, HSPA2, FBL, SLC25A12, MAZ, DYNC1LI2, PAICS, MTA2, MCM5, DHX36, EMD, NCBP1, WIZ, ICE1, RAD21, PLEKHG3, RPS16, ACTR2, ARMC8, UBE2F, SLC1A5, RPS8, MYCBP2, UBR1, FANCD2, ITCH, TJP1, SF3A1, DDX39B, DCTN4, CCDC144A, CIP2A, TSC2, RPS6, POLR2B, KPRP, HSPA8, DNAJA2, RFC1, GPR180, UBE2S, RPL7, FKBP4, GHITM, RNGTT, GEMIN5, LAS1L, MTOR, CNBP, CSNK2A2, EIF5B, EDC4, SLC39A14, SLC3A2, DIDO1, SRSF4, SRSF1, SMARCA2, EEF1A2, H2AX, VMA21, VAPB, PRKAR1A, WAPL, SRP9, HTATSF1, EIF4G1, PRPS2, GCDH, SNRPB2, WNK1, YTHDF2, EPB41L3, PFKL, NCAPD3, DNAJB6, UBE2R2, XIAP, RANBP10, GTF3C3, FILIP1L, HACD3, XPO5, PRPS1L1, SMARCC2, DOCK3, DCTN1, EXOSC7, PSIP1, SNRPD2, STK38L, AKAP9, DDX20, COL2A1, ATP6V1A, DDX4, SYNRG, UBE3C, UBE2T, IPO8, ADGRV1, SPTB, AUP1, ARPC2, UBE2Q2, ATP1A3, SNRPD1, TMX1, PRMT1, GOLGA3, HNRNPA3, SRPRB, CSNK2B, DSG2, RPL22, ACTR10, MAP1A, PCNA, SPECC1, GSN, RPS4X, SERPINB3, SERBP1, EFHD2, PEX12, RFC3, ZMYM3, CRISPLD1, PSMC6, SEL1L, SLC25A5, ABCF1, SSR1, MUC16, SPIN2A, TCP1, ITPR1, PARP1, LANCL2, HSD17B12, ATP5PB, AKR1B1, CNP, CTTN, ARFGEF1, LMNA, S100A9, TUBAL3, SEC61A2, GRID2, EPPK1, H2AZ2, SQSTM1, ATP2A2, LRSAM1, SUMO3, REST, DYNC1I2, C1QBP, EIF4A1, RPL23, ATAD3B, USP15, RPL17, MCM3, TUBG1, SUN2, FLNB, SPINK5, ZBTB10, DSG1, HNRNPUL1, ZC3HAV1, SMCHD1, ZNF326, H4C1, TRIP12, DDX52, TNRC6B, CLNS1A, HDAC1, RMND5A, UBA1, RNF40, EEF1A1, SET, H2AC11, KPNA2, EIF3H, SF3B4, PPAT, SPINDOC, RPN2, CENPF, EFHD1, SDK2, RPS18, RBM39, PPP1R12A, FLOT1, MCM6, CAND2, EIF4G3, WWP1, SIN3A, SPIN1, PDCD11, PPP1R9B, TUBGCP3, PRPF31, KPNB1, UBE2D2, MYBBP1A, UBE2E1, LETM1, RPL32, SEC16A, MYO5C, DIS3, NACA, RBM15, HNRNPAB, NOP56, RPS10, UBE2L6, HMSD, PTBP1, LMF2, ADD1, SON, SFPQ, ABCD3, ROCK2, PLEC, CEP350, SART1, NUP85, DYNC1LI1, CCAR2, LLGL1, RPS9, BTAF1, ACSL3, SND1, OTUD4, MYH7B, APOB, MKI67, HTRA2, PSMD6, UBE2V1, DDX17, PHF5A, TMPO, AHNAK2, GCN1, SRRT, COPG1, SEPTIN9, LTBP1, STT3A, RYR2, PRRC2C, TNPO3, COPB1, SURF4, MYO18A, BEX1, NOM1, ZFR, EPRS1, HLA-B, CCDC88A, HNRNPD, EIF4A2, MPRIP, RAB5B, SRSF5, HSP90B1, GNAO1, CASP14, RPL11, CFL1, DDX41, ATP2B1, RECQL4, PRDX6, KHSRP, RCN1, ZRANB2, CTNNA1, UBR5, KRT1, FANCI, TPR, NAP1L4, SATB2, UBR4, MYO19, SNRNP70, CHD5, RPL7A, ARIH2, VDAC2, PFKFB3, PSMC2, HSP90AA1, NAE1, TKT, UBE2L3, FAAP100, ZNF292, RPSA, GDI2, TNPO1, POLRMT, ACTN1, HSPH1, ECT2, CDK1, CORO1C, DSTYK, MGA, AKAP8, MUC19, BOP1, SEC63, AFDN, GFAP, UBE2B, AMFR, NAP1L1, URB1, SP1, CSTA, CLGN, RPL34, LMO7, UBE2G2, A2ML1, RPS3, TRIP13, DNAJB12, IMMT, DARS1, SUMO2, SMC3, SLC25A11, NF1, SLFN11, MAP4, ATP2B4, SIPA1L2, PDIA6, CPSF2, PRPSAP2, CCT7, PSMB1, ZYX, ARIH1, TXN, ZNF629, GRWD1, HNRNPA0, MCM3AP, PDIA4, G3BP1, GID8, SAFB2, SLC25A3, TTC28, OXSM, SEC13, CSNK2A1, ANK3, PPIG, NCAPD2, XPO7, RPS13, SFSWAP, CSTB, MCM2, RPS26, ZC3H13, RCC2, GSS, RACK1, SUCLG1, DNAH3, KIFC1, NUP160, CCDC88C, LDHB, RPL13A, LMNB2, ARPC1A, CAP1, HSPD1, ANO8, ATG16L1, RPS14, ATP1A1, RPS3A, CYC1, CKAP4, RIMBP3, ARHGAP21, YWHAE, PLCB1, ARPC3, RPL9, NUP98, TUBB6, ERH, POTEE, SSR4, ABHD10, UBE2U, CCDC47, TWF2, MUC5B, CHD3, GNB2, RAE1, SPRR2A, DDX3X, RUVBL1, SUMO1, CCT8, U2AF1, RBM14, RGPD5, JAK1, DPM1, KIF5B, RPL13, ILF3, FSTL5, DNAH2, GNAI3, BPTF, PIP4K2C, FSIP2, TIMM50, LMNB1, RPL14, EML4, SMARCC1, AHNAK, TOMM40, RPL27, H1-3, NOP14

Column: 41467_2023_43262_MOESM5_ESM.xlsx-Demongrp_011321_TMT1-GN
Caption: E**2**  Supplementary Data 2
Genes (144): ACTN4, GLG1, CSNK2A1, HNRNPU, RBMX, LRRC9, RNASEL, VDAC1, MYH9, TOMM40, GTPBP1, PPIA, EPB41L5, AAR2, HSD17B4, ENO1, RANBP2, ROCK1, GSTM2, NEDD8-MDP1, HNRNPH3, GAPDH, EIF3A, FTSJ3, NUDC, CIT, FKBP3, MYO1D, PSMB1, RPLP0, BAZ2B, VPS13C, ZMYND8, NAPB, MSI2, RPS2, GRHPR, DNAJC7, ZFR, LMNA, PRPF19, PGK1, PKM, ATP1A3, GDI2, DDX18, CSPG4, SRRT, MAT2B, KIF20A, NAA10, KIF11, TRRAP, VDAC3, CAND1, THYN1, IPO5, RAB35, HSP90AA1, HNRNPR, XIRP2, SF3B2, RPS3, NPM1, H2BC21, SF3A1, CALR, HSP90AB1, H2BC11, PES1, MYH10, DNAH5, RAD23B, FANCI, OCRL, ARF1, NBAS, EEF1A2, MTA1, KIF4A, SYNCRIP, TPR, BABAM2, SYNE2, SNW1, DES, VIM, USP5, ERLIN2, RNF213, PLS3, SCP2, FLNA, HNRNPA0, PRKDC, TRMT10C, LDHC, CDK11B, WAC, IQGAP1, ACTG2, CCT7, PFN1, PM20D2, PCNA, TUBA1A, NASP, TMED9, UBTF, BPHL, RINT1, SYNE1, FANCD2, HIBADH, CNN3, CTTNBP2NL, RADX, RPS27A, TUBB2A, HNRNPA1L2, RPL26L1, YWHAZ, PLEC, PTBP1, GSTM5, SUGP2, TKT, HSPA4, CD2AP, RPL5, H2AX, ASCC3, RAD23A, HNRNPD, TUBB, RPS6KA2, PUDP, HSPA9, UBC, EEF2, FLNB, CUTC, MACF1, NOP14

Column: 41467_2023_43262_MOESM5_ESM.xlsx-Demongrp_012921_TMT-GN
Caption: E**2**  Supplementary Data 2
Genes (68): UTP20, VWA8, VDAC1, GDI2, ERCC3, LMNB1, HSPA1L, ARF1, EPRS1, RPTOR, RPS6, TUBB2A, ACSL4, PFDN2, C1QBP, TOMM22, YWHAH, BICD2, H2AX, LTA4H, LDHB, TPR, L3MBTL2, HNRNPA1L2, CKB, PUM1, H2AC20, STAMBP, ARF6, SYMPK, MACROH2A1, RAD23B, ERLIN1, TUBB, PTGR2, ACTG2, HNRNPH1, RANBP6, PCNA, TRMT10C, DNAH8, PABPC3, PGK1, RPS27A, PTPN1, CFL1, UBC, XRCC6, TUT7, AHNAK, SHTN1, HNRNPL, MRPL4, ATP5PF, RPS9, CBX1, ACACA, RAP1GDS1, SRCAP, YWHAQ, SEC31A, ARFIP1, ENO1, TCOF1, MAP1B, SACS, H2BC21, BAG6

Column: 41467_2023_43262_MOESM5_ESM.xlsx-Demongrp_030921_TMT3-GN
Caption: E**2**  Supplementary Data 2
Genes (48): VCP, RAD23A, ARL8A, IMPDH2, SMARCA2, SYNE2, CDK11B, RECQL, H2AX, DICER1, DCTN4, TRRAP, MYBBP1A, MTHFD1L, UCHL1, FASN, HSPA1A, MAP4K4, SMC2, GSTM2, VAC14, ARF3, EEF1A2, KHDRBS2, DLGAP5, TPR, ACTG2, H2AC20, FANCI, HNRNPA1L2, SLC4A8, DNAH5, ATXN10, PARK7, TUBA1A, RPS27A, KIF11, DST, NUDC, LMNA, QDPR, H2BC21, PIGG, ADAR, CCT3, XRN2, MYH10, MACROH2A1

Column: 41467_2023_43262_MOESM5_ESM.xlsx-Demongrp_040621_TMTFinal-GN
Caption: E**2**  Supplementary Data 2
Genes (67): CUL5, SAR1A, H2BC21, HADHB, BRD4, ARF3, LTA4H, TUBA1A, PARK7, EPRS1, ACSL4, FHOD1, HUWE1, AHNAK2, DDX18, MYH7B, HNRNPA1L2, GTF2I, TPR, LDHC, RPS3A, MTA3, TUBA1C, ADRM1, RPL14, COPB1, SACS, PLEC, PCNT, RPS27A, GAPDH, KIF11, ADAR, EIF3B, ENO2, LMNB1, TUBA8, RPL5, SPTBN2, RRS1, NAPA, PABPC1, DSP, NEDD4, KIF1C, ATXN3, INTS6, RBM12B, CDC42BPA, SLK, UNC13B, ATP1A3, UBQLN1, ATP1A4, TCOF1, EIF2S3, DNAH5, LDHB, PSMB1, USP9X, PCNA, ARFIP1, SMC6, HEATR1, HOOK1, GDI2, MYLK

Column: 41467_2023_43262_MOESM5_ESM.xlsx-Demongrp_070821_TMT-GN
Caption: E**2**  Supplementary Data 2
Genes (148): IQGAP1, POLE, PABPC4, TTI1, PRMT7, ATE1, NUP153, SQLE, TCOF1, UBC, NASP, SASS6, YWHAH, GRIPAP1, HKDC1, RPS27A, PEBP1, EEF1A2, WDR62, PTPN1, FANCI, DHX29, SETD2, TRIP11, KIAA1671, BLM, BICD2, DBI, BACC1, SMARCA4, FGD1, FGFR1OP2, LDHB, TRRAP, HNRNPH1, GOLGB1, TBC1D4, EPS8, POR, DUS1L, XRCC5, AK2, SMC1A, RANGAP1, HTT, KIF11, TNFRSF10B, USP5, PRDX3, HSPD1, DNAH8, MGA, GPX1, TARDBP, EXOC8, DDX10, FMC1, PDE4DIP, HERC4, RPS10, GAPDHS, MYH1, UTP20, UNC13B, RANBP2, PTBP1, KIF1C, H2BC21, SMCHD1, SMS, OPHN1, EDRF1, HNRNPAB, EEF2, MBD3, SMC4, DNAH5, MAST2, TUBA1A, TTN, CEP192, SRGAP2, TUT4, LARS1, ASCC3, FKBPL, GAPDH, ANXA11, SYNE2, MACF1, NBAS, INVS, MYH2, PCNA, FYCO1, RAD23B, ACSL4, AKAP9, TCEA1, VDAC1, ATP1A1, DNAJC13, NAPB, MSI1, USO1, UQCC1, CBX1, DOCK11, RAD23A, ADAR, COL14A1, BCOR, SMG1, SCAMP3, PYGL, MYO9B, MFN1, ACO2, LAP3, STRN3, VCL, HSPA1L, SHPRH, ATP5PO, CDYL, ARF3, HSPA5, DCAF13, PRKDC, RP2, VCP, ZC3H11A, CDC42BPB, LMNA, EEA1, RAB3GAP1, CNN3, NPEPPS, ZYX, SPAG9, YLPM1, SART3, TMF1, PLEC, ABCC1, HNRNPM, UBE3A, MYH8
